Paper: PMC9926302
Source: Rummagene, which extracts columns of genes from supplementary tables. Genes are given as human symbols even where the study used another organism, and not in the table's order.

Column: mmc1.docx-1-AccID
Caption: Supplemental Figures S1–S8 and Tables S1–S6
Genes (33): BCL2L1, NAV2, EIF4H, GPBP1, LSR, CSNK1A1, VAPA, CETN3, PLEKHA3, VPS39, CERT1, SNX14, TXNL4A, SNF8, HSF1, RPE, OPA1, FXR1, GPAT4, XPA, COPE, IFI16, DDHD1, PARD3, ADGRB2, CDK11B, CARM1, PAN3, PARP4, SLMAP, MRPL1, MAP3K4, SPTAN1
